Paper: PMC8529272
Gene lists read by software from the paper's tables and supplementary files (Rummagene). Names were converted to human gene symbols, whatever the organism studied; row order is not kept.

Column: fonc-11-739815.nxml--Hypoxia-related_genes
Caption: Figures 2C, D . The detailed information regarding the selected genes are shown in **Table 1**  Identification of prognostic hypoxia-related genes in the multivariate cox regressionIFT57PABPN1RNF10RNF19BUBE2T
Genes (5): IFT57, PABPN1, RNF10, RNF19B, UBE2T
